Paper: PMC8105379 (part 2 of 4)
Source: Rummagene, which extracts columns of genes from supplementary tables. Genes are given as human symbols even where the study used another organism, and not in the table's order.

Column: 41467_2021_22627_MOESM6_ESM.xlsx-Fig_6a-hgnc_symbol; 41467_2021_22627_MOESM6_ESM.xlsx-Supplementary_Fig_10b-hgnc_symbol
Genes (1546): A1CF A2M AADAC AAMDC ABCA8 ABCC3 ABHD15 ABHD4 ABO ACAA2 ACAN ACKR2 ACKR3 ACOT4 ACOX2 ACP5 ACSF2 ACSM1 ACSM3 ACTA2 ACTG2 ACTN1 ADAM12 ADAM28 ADAM9 ADAMTS1 ADAMTS12 ADAMTS15 ADAMTS16 ADAMTS6 ADAMTS9 ADAMTSL3 ADAMTSL4 ADARB2 ADGRA2 ADGRF5 ADGRG6 ADH1B ADH6 ADM AFAP1L1 AFF1 AGPAT2 AGT AGTRAP AHI1 AHNAK AIF1L AIRE AJAP1 AJUBA AKR1B10 ALDH1A1 ALDH3B1 ALDOC ALG10B ALKAL1 ALOX15 ALOX5AP ALPK1 ALPK2 AMHR2 AMMECR1 AMOT AMTN ANG ANGPTL2 ANGPTL4 ANK1 ANKRD1 ANKRD22 ANKRD30B ANKRD33B ANO1 ANO6 ANTXR1 ANTXR2 ANXA1 ANXA11 ANXA13 ANXA3 ANXA4 ANXA5 ANXA8 AOAH AP1S3 AP3B1 APELA APOBEC2 APOBEC3B APOBEC3C APOC1 APOL1 APOL4 AQP10 ARAP2 ARAP3 ARHGAP28 ARHGAP31 ARHGAP42 ARHGAP8 ARHGDIB ARHGEF26 ARID5B ARSJ ARSL ART3 ARX ASB12 ASIC4 ASPG ATG9B ATP10A ATP10D ATP6V0D2 ATP8B1 AVPR1A AXL B3GALNT1 B3GALT5 B3GNT8 B4GALT1 BAALC BAAT BACE2 BAG3 BAIAP2L1 BAMBI BANK1 BARD1 BATF3 BBC3 BBX BCL11A BCL2A1 BCL2L12 BCL2L15 BDH2 BDKRB2 BEST3 BFSP1 BGN BHLHE22 BICC1 BMF BMP1 BMP2 BMP4 BNC1 BNC2 BOC BRINP3 BST2 BTBD19 BTG2 BTN2A2 BTNL9 BUB1 C16orf89 C19orf18 C1QTNF3 C1QTNF4 C1S C1orf198 C1orf232 C1orf54 C22orf42 C2orf66 C3 C3AR1 C3orf52 C3orf70 C5orf46 C6orf132 C7 C8B CA10 CABP1 CACHD1 CACNA1S CACNG3 CADPS2 CALB1 CALD1 CALHM5 CALR CALU CAPN6 CARD11 CARTPT CASP10 CASP6 CASP7 CASP8 CAVIN1 CBLN2 CCBE1 CCDC102A CCDC121 CCDC141 CCDC73 CCDC8 CCDC80 CCDC88B CCDC9B CCIN CCL2 CCN1 CCN2 CCN3 CCN4 CCND1 CCND2 CCNJL CCR1 CD164 CD226 CD248 CD37 CD82 CD8A CD8B CD9 CDC14A CDC42EP1 CDH1 CDH11 CDH17 CDH18 CDH8 CDH9 CDHR1 CDK14 CDK2 CDK6 CDKN1A CDKN2A CDKN2B CEBPB CEBPD CELF2 CELSR1 CEMIP CEMIP2 CFAP251 CFAP300 CFAP44 CFH CFI CFTR CGNL1 CH25H CHCHD2 CHEK2 CHMP4C CHRD CHRNA1 CHST14 CHST3 CHST9 CILP CITED1 CLCNKA CLEC2L CLMP CMKLR2 CMTM7 CNGA1 CNKSR3 CNN1 CNN3 CNTN4 CNTN5 CNTNAP4 COL11A1 COL12A1 COL14A1 COL15A1 COL16A1 COL17A1 COL18A1 COL1A2 COL21A1 COL27A1 COL3A1 COL4A1 COL4A2 COL4A3 COL4A4 COL4A5 COL4A6 COL5A1 COL5A2 COL5A3 COL6A2 COL6A3 COL6A5 COL6A6 COL8A2 COL9A3 COLEC12 COLGALT2 COMT COPZ2 CPA4 CPB1 CPM CPNE6 CPNE8 CPS1 CRABP1 CRB3 CRIM1 CRISPLD1 CRISPLD2 CRLF1 CROT CRYAB CRYBG3 CRYZ CSF1 CSGALNACT1 CSMD3 CSPG4 CSRP1 CTDSP1 CTDSP2 CTF1 CTNNAL1 CTSC CTSF CTSH CTSS CTSV CUBN CX3CL1 CXCL12 CYBRD1 CYP1B1 CYP26B1 CYP2B6 CYP2J2 CYP39A1 CYP4A11 CYYR1 DAAM2 DAB2 DAP DAPP1 DBH DCBLD1 DDIT4 DDR2 DDX60 DENND2B DES DGKB DHRS3 DIAPH3 DIO3 DIPK2A DKK2 DLL1 DLX5 DMD DMKN DMRT3 DMRTA1 DNAJA4 DNASE2 DOCK1 DOCK5 DOCK8 DPP10 DPP4 DRAM1 DSC2 DSC3 DSE DSG2 DSP DUSP4 DYDC2 DYNLT5 E2F7 ECE1 EDAR EDN1 EDN2 EDNRA EEF1AKMT3 EFEMP1 EFEMP2 EFHB EFNA4 EFNB1 EGF EGFL6 EHD2 EIF4E1B ELF1 ELF3 ELF4 ELK3 ELOVL1 EMP3 EN1 ENAM ENC1 ENPP1 EPAS1 EPB41L2 EPHA2 EPHA5 EPHB4 EPHX1 EPS8 EPSTI1 ERBB2 ERG ERICH5 ERLN ERMP1 ERP27 ESRRB ETS1 EVA1B EVX1 EVX2 EXPH5 EXT1 EYA4 F2RL2 F3 FABP6 FAM110C FAM110D FAM111A FAM114A1 FAM133A FAM181B FAM81A FAM9A FAS FAT1 FAXDC2 FBLN2 FBN2 FBXL7 FBXL8 FBXO32 FBXO4 FCGRT FCRL4 FEV FFAR4 FGA FGB FGF17 FGF5 FGFR2 FGFR4 FGFRL1 FGG FGL1 FGL2 FHIP1A FHL2 FHOD1 FILIP1L FKBP10 FKBP14 FLI1 FLNA FLNB FLNC FLT1 FLVCR2 FMNL3 FMO4 FMOD FN1 FNDC1 FNDC3B FNDC7 FOLR1 FOSB FOXA1 FOXA2 FOXA3 FOXC1 FOXC2 FOXF1 FOXF2 FOXG1 FOXI3 FOXO1 FOXP2 FOXP4 FOXQ1 FOXS1 FRAS1 FREM2 FREM3 FRK FRMD6 FRMPD3 FRRS1 FRZB FSIP1 FST FSTL1 FSTL3 FSTL5 FTL FURIN FUT9 FYCO1 FZD1 FZD2 FZD6 FZD7 FZD8 GABRA2 GABRA4 GABRR1 GADD45B GALM GALNT10 GALNT12 GALNT18 GALNT2 GALNT5 GALNT6 GASK1B GATA2 GATA6 GBP1 GBP2 GBP3 GBX2 GC GCG GCNT1 GCSAM GDF10 GDF15 GDF3 GDF5 GDF6 GDF7 GFRA3 GGT1 GGT5 GGTLC1 GGTLC2 GHR GHRL GJA1 GJA3 GJA4 GJA5 GJB2 GJB3 GLB1L3 GLDN GLI1 GLI2 GLI3 GLIPR1 GLIPR2 GLIS3 GLP2R GLRA2 GMNC GNG13 GOLIM4 GPC4 GPM6A GPNMB GPR139 GPR151 GPR37 GPRC5A GPRC5C GPSM3 GPX8 GRAMD1C GRAMD2B GRB7 GREM1 GRIA2 GRIA4 GRIK1 GRIN2A GRIN2B GRIP2 GRM3 GRN GULP1 GXYLT1 GXYLT2 H6PD HAPLN1 HAPLN2 HAPLN3 HAS1 HAVCR1 HAVCR2 HBD HCRTR2 HEG1 HEPACAM2 HEPH HES1 HEXB HEXIM1 HEYL HFM1 HK2 HKDC1 HLA-DRA HLA-E HMGA2 HNF1B HNF4A HOXB1 HOXB5 HOXB6 HOXB8 HOXC5 HOXC6 HOXD1 HOXD3 HOXD4 HP HRCT1 HS3ST3A1 HS3ST4 HSD17B2 HSPA2 HSPB1 HSPB7 HSPB8 HSPG2 HTRA1 HYKK IER5 IFI35 IFITM1 IFITM2 IFITM3 IGF2 IGF2BP3 IGF2R IGFBP2 IGFBP3 IGFBP4 IGFBP7 IGFL2 IKBIP IKZF1 IL17RA IL18 IL18R1 IL1R1 IL20RA IL2RB IL31RA IL33 IL4R IL7R IMPA2 INHBA INKA2 INPP5D INS IQGAP1 IQGAP2 IRAK3 IRX1 IRX3 ISLR ISX ITGA1 ITGA10 ITGA11 ITGA2 ITGA4 ITGA5 ITGAV ITGB3 ITGB4 ITGB5 ITGB6 ITGB7 ITIH3 ITIH5 ITM2C ITPKB ITPR1 ITPR2 ITPRIP JADE1 JAG1 JCAD JPH2 KANK1 KANK2 KANK4 KCND2 KCNJ15 KCNJ16 KCNJ8 KCNK5 KCNMB2 KCNS3 KCNT2 KCNV1 KDELR3 KDM6A KDR KIAA0408 KIAA1210 KIF13B KIF1C KIF25 KIRREL1 KIT KLF2 KLF9 KLHDC7A KLHL33 KLHL41 KLK14 KLK6 KRT15 KRT17 KRT18 KRT19 KRT222 KRT3 KRT4 KRT8 KRT80 LACTB2 LAD1 LAMA1 LAMA3 LAMA4 LAMA5 LAMB1 LAMB2 LAMC1 LAMC2 LAMP5 LAPTM5 LCAT LCTL LDLRAP1 LDOC1 LEF1 LEFTY2 LEMD1 LFNG LGALS1 LGALS2 LGR4 LGR5 LHFPL3 LIF LIFR LIMA1 LIMS1 LIX1 LLGL2 LMCD1 LMO3 LMO7 LMOD1 LMX1B LOX LOXL2 LOXL4 LPA LPAR1 LRATD2 LRGUK LRIG1 LRIG3 LRIT2 LRP10 LRP2 LRRC17 LRRC61 LRRN3 LRRTM1 LRRTM2 LRRTM4 LSR LTBP1 LTBP2 LXN LY75 LYN MAF MAGT1 MAL MAN1A1 MANBA MAP3K20 MAP3K7CL MAP7D2 MAP7D3 MAST4 MATN2 MBD4 MBD6 MBNL1 MCC MCF2 MCTP2 MDFI MDFIC MECOM MEGF10 MEGF6 MEI4 MEIOC MERTK MEST METTL24 MFAP2 MFAP4 MFAP5 MFGE8 MGAM MGP MGST1 MGST2 MICA MICAL2 MID1 MIMS2 MITF MMP13 MMP14 MMP19 MMP2 MMP28 MMP9 MMRN2 MORC4 MOV10 MOXD1 MPZL3 MR1 MSC MSRB3 MSX2 MUC19 MX1 MX2 MXD4 MXRA5 MYB MYBPC2 MYH11 MYH14 MYH9 MYL12A MYL4 MYL7 MYL9 MYLIP MYO10 MYO15A MYO16 MYO1D MYO1E MYO5B MYO5C MYOF MYOM2 MYOZ2 MYRF MYRIP NAALADL2 NAT1 NAT16 NAT2 NCF2 NCKAP5 NCOR2 NDE1 NECAP2 NECTIN2 NEDD1 NEDD4 NEDD9 NEK6 NELL1 NELL2 NEUROG2 NEXN NFATC1 NFATC2 NFATC3 NFATC4 NFE2L2 NFIA NFIX NFKB2 NGEF NGF NHERF1 NHLH2 NHLRC1 NID1 NID2 NIPAL1 NKAIN2 NKAIN3 NKX3-2 NKX6-1 NLRP1 NMBR NNAT NNMT NOD1 NOS1 NOTCH1 NOTCH2 NOTCH3 NOX4 NPAS2 NPAS4 NPNT NPPB NPR1 NPY4R NPY5R NR3C2 NRGN NRN1 NRP2 NRTN NTF3 NTN1 NUAK1 NUAK2 NUPR1 NWD2 NXF3 NXPH1 NXPH2 OCLN ODAM OGN OLFM3 OLFML1 OLFML2A OLFML3 OPRK1 OR51E1 OR51E2 ORAI3 OSBPL3 OSMR OSR1 OTOGL OTOR OTUD7B OXTR P2RY14 P3H1 P3H2 P4HA1 P4HA3 P4HB PABPC1L2A PABPC4L PABPC5 PACSIN3 PADI1 PADI2 PALMD PAMR1 PAPPA PAPSS2 PARD3B PARP14 PAWR PAX7 PAX8 PBXIP1 PCDH11Y PCDHA13 PCDHA3 PCDHA6 PCDHB7 PCDHGA10 PCDHGA3 PCDHGC5 PCP4L1 PCSK5 PDCD4 PDE5A PDE6A PDGFB PDGFC PDGFD PDGFRA PDGFRB PDGFRL PDLIM1 PDLIM3 PDLIM5 PDPN PDZRN3 PDZRN4 PELI1 PENK PEX5L PGAP1 PGCKA1 PGM5 PGRMC2 PHACTR2 PHETA2 PHF21B PHLDB2 PHYHD1 PI15 PIK3IP1 PITX1 PITX2 PKD1L1 PKD2 PKDCC PKP2 PLAAT4 PLAG1 PLAGL1 PLAT PLAUR PLCE1 PLCH2 PLD1 PLD6 PLEK2 PLEKHA2 PLEKHA4 PLEKHG3 PLEKHH2 PLIN4 PLN PLOD1 PLOD2 PLPP3 PLPPR1 PLS3 PLSCR4 PLXDC2 PLXNB2 PLXND1 PMEL PNRC1 POFUT1 PON2 POPDC1 POSTN POU3F1 POU3F4 POU4F1 PPEF1 PPFIBP2 PPIC PPM1D PPP1R13L PPP1R3B PRAG1 PRDM16 PRDM8 PREX2 PRG4 PRICKLE1 PRICKLE3 PRIMA1 PRKAR2B PRKD3 PRLR PROCR PROM1 PROSER2 PRR15 PRR27 PRRT4 PRSS23 PRSS35 PRSS56 PSORS1C1 PTBP1 PTCHD4 PTGFRN PTGIR PTGIS PTK7 PTPN13 PTPN14 PTPRB PTPRE PTPRK PTPRQ PWWP3B PXDC1 PYGL PYGM R3HDML RAB13 RAB17 RAB25 RAB32 RAB34 RAB38 RAB7B RALYL RAMP1 RANBP3L RAP2B RASGRP3 RASL11B RASSF10 RASSF3 RASSF9 RBFOX1 RBM47 RCAN1 REC8 RECK REEP3 REEP4 REG3A RELL1 REM2 RERG REST RFPL2 RFX6 RGL1 RGN RGS1 RGS10 RGS22 RGS5 RGS8 RHBDF2 RHOD RHOG RHOJ RIN3 RIPK4 RIT2 RMDN2 RNASE1 RND1 RNF128 RNF183 RNF43 ROCK1 ROR1 RPS6KA5 RRAS RRBP1 RREB1 RTKN RTP5 RXFP1 RYK S100A11 S100A16 S1PR3 S1PR5 SAMD9L SATB2 SBK2 SCAF11 SCGB3A2 SCGN SCNN1A SCRG1 SCTR SDC4 SEC24D SEL1L3 SELENBP1 SELENOP SELP SEMA3C SEMA3G SERPINA1 SERPINA4 SERPINA7 SERPINE1 SERPINH1 SERTAD2 SESN2 SFMBT2 SFRP1 SGCG SGMS2 SH2D7 SH3GL2 SH3RF2 SH3TC1 SHC1 SHD SHH SHISA3 SHISA6 SHROOM3 SHROOM4 SIPA1L1 SIPA1L2 SIRPB1 SIX5 SKAP1 SKOR1 SLC12A4 SLC12A8 SLC14A1 SLC15A2 SLC16A12 SLC17A6 SLC1A2 SLC1A3 SLC22A2 SLC22A3 SLC24A1 SLC24A3 SLC24A4 SLC25A35 SLC25A45 SLC26A8 SLC26A9 SLC28A3 SLC2A1 SLC2A10 SLC2A12 SLC2A13 SLC2A14 SLC2A5 SLC30A2 SLC30A8 SLC35D1 SLC35F2 SLC38A10 SLC39A4 SLC39A8 SLC40A1 SLC43A2 SLC44A2 SLC44A3 SLC45A3 SLC4A2 SLC4A4 SLC5A12 SLC66A3 SLC6A1 SLC6A4 SLC7A2 SLC7A7 SLCO2A1 SLFN12 SLIT1 SLIT3 SLITRK4 SLITRK5 SLN SMAD3 SMAD6 SMCO3 SMIM18 SMIM3 SMO SMPDL3A SNAI2 SNAP23 SNCG SNTB1 SNX33 SOD3 SOWAHB SOX14 SOX6 SOX9 SP100 SP110 SP140L SP8 SPARC SPART SPINK1 SPINK6 SPOCK3 SPON1 SPRR2F SPRY1 SPTBN5 SPTLC3 SPTSSB SRPX2 SSC5D SSPN SSTR1 ST18 ST6GALNAC1 STAC2 STAT6 STK17A STK17B STK26 STK3 STK38L STMN4 STON1 STRA6 STRC STX11 STXBP6 SUCNR1 SUGCT SULF1 SULF2 SULT1A1 SULT1B1 SULT1E1 SUMF1 SYNC SYNGR2 SYNJ2 SYNPO SYNPO2L SYNPR SYPL1 SYT4 SYT6 SYTL1 SYTL4 TACR3 TAFA1 TAFA3 TAGLN TAX1BP3 TBC1D8B TBL1X TBX18 TBX5 TC2N TCEAL6 TCF7L1 TCF7L2 TCIM TEAD2 TEAD3 TENM1 TENM3 TENT5B TESK2 TEX15 TFCP2L1 TFEB TFEC TFF3 TFPI2 TGFA TGFB1 TGFB2 TGFB3 TGFBI TGFBR2 TGFBR3 TGIF1 TGIF2 TGM2 TH THBS1 THEM5 THPO THRB TIE1 TIMP1 TIMP3 TIMP4 TINAGL1 TLCD1 TLCD2 TLE2 TLL1 TLN1 TLR1 TLR4 TM4SF1 TMC4 TMEFF2 TMEM109 TMEM123 TMEM132B TMEM176A TMEM217 TMEM26 TMEM263 TMEM37 TMEM39A TMEM40 TMEM47 TMEM51 TMEM63A TMEM72 TMEM87B TMEM92 TMEM98 TMSB15A TMT1A TMTC1 TNC TNFAIP3 TNFAIP8 TNFRSF10D TNFRSF11B TNFRSF12A TNFRSF19 TNFRSF9 TNFSF10 TNFSF4 TNNC1 TNNT1 TNS2 TNS3 TOM1L1 TOX TP53 TP53INP1 TPCN1 TPM1 TPM2 TRABD2B TRADD TRAF3IP2 TRAM1 TRAM2 TRH TRIM22 TRIM38 TRIM56 TRIM6 TRIM71 TRIP10 TRIP6 TRMT9B TRPV2 TSKU TSPAN2 TSPEAR TST TSTD1 TTC6 TTC9B TTR TTYH2 TULP1 TWIST1 TXK TXNDC5 TXNIP TXNRD2 TYRP1 TYW3 UACA UBA7 UGT2A3 UNC5B UNC5CL UNC93B1 UNCX UPB1 UTS2 VAMP8 VANGL1 VASN VAV3 VCAM1 VCAN VCL VEPH1 VGF VGLL3 VILL VIM VIP VIPR1 VIT VRK2 VSIG1 VSIR VSTM2B VSTM4 VSX2 VTCN1 VWDE WDR17 WIPF3 WLS WNT2 WNT2B WNT5A WNT6 WT1 WWTR1 XYLT2 YAP1 YBX3 YPEL2 ZBTB18 ZBTB7B ZC3H12A ZCCHC24 ZFP36L1 ZFPM2 ZG16B ZHX2 ZIC1 ZIC3 ZIC4 ZNF185 ZNF217 ZNF300 ZNF439 ZNF467 ZNF483 ZNF503 ZNF560 ZNF587B ZNF726 ZNF850 ZNF888

Column: 41467_2021_22627_MOESM6_ESM.xlsx-Fig_6b-external_gene_name; 41467_2021_22627_MOESM6_ESM.xlsx-Supplementary_Fig_10a-external_gene_name
Genes (2270): A2M A2ML1 AARD ABCA1 ABCA4 ABCA8 ABCB1 ABCB11 ABCC3 ABCC6 ABCD2 ABLIM3 ACADL ACOT11 ACOT12 ACP3 ACP5 ACSBG1 ACSF2 ACSL4 ACSS1 ACSS3 ACTA2 ACTC1 ACTL8 ACTN2 ADA2 ADAM29 ADAM33 ADAM9 ADAMTS14 ADAMTS15 ADAMTS16 ADAMTS3 ADAMTS4 ADAMTS8 ADAMTS9 ADAMTSL1 ADAMTSL3 ADCY2 ADCY4 ADCYAP1 ADCYAP1R1 ADGRB2 ADGRB3 ADGRE2 ADGRF1 ADGRV1 ADH1C ADH7 ADIRF ADORA1 ADORA2B ADRA1A ADRA1B ADRA1D ADRA2A ADRB2 AEBP1 AGO1 AGPAT2 AGPAT3 AGT AHNAK AHR AK4 AKAP14 AKAP19 AKR1E2 ALCAM ALDH1A2 ALDH1L1 ALDH3B1 ALDOC ALG10B ALK ALOX5 ALPK2 ALPL ALX4 AMBP AMER2 ANGPT1 ANGPT4 ANGPTL1 ANGPTL4 ANKFN1 ANKRD18B ANKRD22 ANKRD30A ANKRD30B ANKRD30BL ANKRD34B ANKRD44 ANKRD45 ANKRD53 ANKRD55 ANKUB1 ANO1 ANO4 ANOS1 ANXA13 APCDD1 APCS APOB APOBEC3B APOBEC3C APOBEC3F APOBEC3G APOC1 APOE APOL1 APOL2 APOL3 APOL4 APOL6 AQP1 AQP4 AQP6 ARAP2 ARHGAP18 ARHGAP20 ARHGAP24 ARHGAP25 ARHGAP30 ARHGAP31 ARHGAP36 ARHGAP42 ARHGEF37 ARHGEF4 ARHGEF6 ARID3A ARID3B ARID3C ARID5B ARL9 ARMC3 ARPC4-TTLL3 ARPIN-AP3S2 ARPP21 ARSF ART3 ARX AS3MT ASIC1 ASPA ASPN ASTN2 ATG9B ATL3 ATOH1 ATP10A ATP10B ATP11C ATP1B2 ATP2A3 ATP2B2 ATP2B3 ATP6V0C ATP6V1B1 ATP8A1 ATP8B1 ATP8B3 AVIL B2M B3GALNT1 B3GALT5 B3GNT8 B3GNT9 B4GALNT3 BAIAP3 BATF2 BBOX1 BCAN BCAS1 BCKDHA BCL11A BCL11B BCL2L14 BCL6 BEND4 BEST1 BGN BHLHE40 BHLHE41 BLID BLVRB BMAL1 BMF BMP2 BMP3 BMP6 BMP7 BMPER BOC BRINP3 BST2 BTLA BTN2A2 BTN3A2 BTN3A3 BTNL9 C10orf67 C11orf87 C11orf96 C12orf42 C13orf42 C16orf54 C16orf82 C16orf89 C18orf32 C1QL1 C1QL3 C1QL4 C1QTNF2 C1QTNF7 C1R C1S C1orf54 C20orf203 C20orf96 C2CD4A C2CD4B C2orf72 C3orf52 C4orf36 C6orf118 C7 C7orf57 C9 CA10 CA12 CA14 CA2 CA3 CA4 CA8 CABP2 CACNA1A CACNA2D3 CACNB2 CACNG5 CACNG8 CADM1 CADM2 CADM3 CADPS2 CALB2 CALCB CALCRL CALHM4 CALN1 CALY CAMK2A CAMK2B CAPG CAPN12 CAPN14 CARD10 CARD16 CARMIL1 CARNS1 CASP1 CASP10 CASP4 CASP7 CASQ2 CASZ1 CATSPERB CATSPERD CBLN2 CBLN4 CBR3 CCBE1 CCDC102A CCDC110 CCDC152 CCDC170 CCDC172 CCDC198 CCDC33 CCDC60 CCDC68 CCDC80 CCDC85A CCDC9B CCIN CCKAR CCKBR CCL25 CCN3 CCN4 CCN5 CCNB3 CCNDBP1 CCNE2 CCR7 CD109 CD163L1 CD180 CD22 CD247 CD28 CD302 CD3G CD4 CD44 CD55 CD58 CD69 CD7 CD82 CD83 CD84 CD86 CD8A CD9 CD96 CD99 CDC14A CDC42EP2 CDC50B CDCA5 CDCA7L CDH1 CDH10 CDH11 CDH12 CDH15 CDH18 CDH19 CDH20 CDH23 CDH3 CDH5 CDH7 CDH8 CDH9 CDHR1 CDKN1A CDKN1C CDKN2A CDKN2B CDKN2C CDX2 CEACAM8 CEBPD CECR2 CELF2 CELF4 CEMIP CENPM CEP135 CER1 CERKL CES1 CFAP107 CFAP126 CFAP157 CFAP20DC CFAP221 CFAP298-TCP10L CFAP52 CFAP54 CFAP58 CFAP65 CFAP74 CFAP99 CFH CFHR1 CFI CFLAR CH25H CHAC1 CHAT CHD5 CHKB CHMP2B CHODL CHRDL1 CHRFAM7A CHRM1 CHRM3 CHRM5 CHRNA2 CHRNA3 CHRNA5 CHRNA6 CHRNA9 CHRNB4 CHST2 CHST3 CHST6 CHST8 CHSY3 CIART CIBAR2 CIITA CILP CIMAP3 CKLF-CMTM1 CLDN1 CLDN11 CLDN16 CLDN19 CLDN5 CLEC2A CLEC2B CLEC2L CLEC3A CLEC4D CLEC4F CLEC7A CLMP CLRN1 CLU CLUL1 CMBL CMKLR2 CMPK2 CNGA3 CNGB1 CNMD CNST CNTN1 CNTN2 CNTN3 CNTN4 CNTN5 CNTN6 CNTNAP4 COBLL1 COL10A1 COL11A1 COL13A1 COL14A1 COL15A1 COL16A1 COL17A1 COL19A1 COL1A1 COL1A2 COL21A1 COL22A1 COL23A1 COL24A1 COL27A1 COL28A1 COL4A3 COL4A4 COL4A5 COL5A1 COL5A3 COL6A2 COL6A3 COL6A6 COL8A2 COL9A1 COL9A3 COLEC10 COMP COPZ2 CORO2A CORO6 COTL1 CP CPA4 CPA5 CPLX1 CPM CPNE2 CPNE4 CPNE5 CPNE8 CPT1A CPXM2 CRABP2 CRH CRHBP CRHR1 CRHR2 CRIPTO CRX CRYAB CRYBA1 CRYM CRYZL2P-SEC16B CSF1 CSF2RA CSGALNACT1 CSMD1 CSPG4 CSPG5 CSRNP1 CTNNA3 CTRC CTSO CTSV CTSZ CTXND1 CUBN CX3CL1 CXCL12 CXCL14 CXCL16 CXCL3 CYBRD1 CYGB CYP19A1 CYP1A1 CYP1B1 CYP24A1 CYP26A1 CYP26B1 CYP2J2 CYP39A1 CYP3A5 CYS1 CYSLTR1 DAB2 DACT2 DAW1 DAZL DBH DBX2 DCD DCDC1 DCDC2 DCLK2 DCLK3 DCT DDAH1 DDC DDIT4L DDN DDO DDR1 DDR2 DDTL DDX60 DDX60L DENND1C DENND2C DENND3 DHRS3 DIPK1C DIPK2A DIRAS2 DKK1 DKK3 DLEC1 DLEU7 DLGAP2 DLL3 DLL4 DMD DMKN DMRT1 DMRT3 DNAAF1 DNAH10 DNAH11 DNAH7 DNAI3 DNAJB5 DNASE2 DOCK2 DPEP1 DPP10 DPY19L1 DRC1 DRC3 DRC7 DRD1 DRD2 DRD3 DRD5 DRGX DSC1 DSC2 DTHD1 DTNBP1 DTX3L DUOX1 DUOX2 DUSP10 DUSP2 EBF3 ECHDC2 ECRG4 ECT2L EDN1 EDNRA EDNRB EEF2KMT EFCAB12 EFCC1 EFEMP2 EFHC2 EFHD1 EFNA1 EGFL6 EGFR EGR2 EHD2 EIF2S3B EIF4EBP1 ELAVL4 ELFN2 ELMOD1 ELN EMCN EMILIN1 EMILIN3 EMP1 EMP3 EN1 ENC1 ENG ENKUR ENO3 ENOX2 ENPP2 ENTPD1 ENTPD3 ENTPD8 ENTREP1 EPAS1 EPB41 EPB41L3 EPB41L4A EPCIP EPDR1 EPHA3 EPHA5 EPHA6 EPHA8 EPHX4 EPS8 EPS8L1 EPSTI1 ERAP2 ERBB3 ERBB4 EREG ERG ERN2 ERVW-1 ESCO2 ESR1 ESRP1 ESYT3 ETV1 ETV3L EVA1A EVA1C EYA1 EYA2 EYA4 EYS EZR F10 F11 F13A1 F2 F2RL1 F2RL2 F3 FABP3 FABP4 FABP6 FABP7 FAIM FAM107A FAM110C FAM111A FAM114A1 FAM135B FAM163A FAM163B FAM178B FAM181A FAM181B FAM184B FAM20A FAM216B FAM43A FAM43B FAM50B FAM78B FAM81A FAM81B FAM86B1 FAM86B2 FAM89B FAM9A FAM9B FAM9C FANK1 FAP FAS FAT2 FAXDC2 FBLN5 FBN1 FBXL7 FBXO32 FCGRT FER1L6 FEV FEZF1 FEZF2 FFAR2 FGD5 FGF1 FGF10 FGF11 FGF13 FGF14 FGF18 FGF19 FGF20 FGF23 FGFR3 FGL2 FHAD1 FHL2 FIBIN FIGNL2 FKBP10 FKBP1C FLRT2 FLT1 FLVCR2 FMC1 FMO1 FMO2 FMO4 FN1 FNDC11 FNDC5 FNDC9 FOXA1 FOXA2 FOXB1 FOXF2 FOXG1 FOXJ1 FOXP2 FOXS1 FREM1 FRMD7 FRRS1 FRZB FSIP2 FST FSTL4 FSTL5 FXYD3 FXYD5 FYB2 FZD1 FZD10 FZD5 FZD7 GAB2 GABARAP GABBR2 GABRA1 GABRA3 GABRA5 GABRE GABRG1 GABRG2 GABRP GABRR1 GAD1 GAD2 GALNT17 GALNT5 GALNT6 GALNT9 GALNTL6 GALP GARIN4 GAS6 GASK1B GATA3 GATA5 GATM GBGT1 GBP1 GBP2 GBP3 GBP4 GBP5 GC GDA GDF11 GDF3 GDPD2 GEM GFAP GGTA1 GHR GIP GJA1 GJA10 GJB2 GLB1L3 GLDN GLIPR2 GLIS2 GLIS3 GLP1R GLRA1 GLRA3 GMPPB GMPR GNG10 GNG12 GOLGA8N GOLGA8R GOLGA8S GP2 GPC3 GPC5 GPM6A GPNMB GPR139 GPR141 GPR142 GPR149 GPR158 GPR176 GPR20 GPR21 GPR22 GPR26 GPR37L1 GPR39 GPR6 GPR61 GPR68 GPR82 GPR83 GPR85 GPR88 GPRC5A GPRC5C GPRIN3 GRAMD1C GRAMD2B GRB14 GREB1 GREB1L GREM1 GREM2 GRHL2 GRHL3 GRIA2 GRID2 GRIK3 GRIK4 GRIN1 GRIN2B GRIN2D GRM1 GRM2 GRM3 GRM5 GRM6 GRM7 GRM8 GSC GSE1 GSG1 GSG1L GSTA1 GTF2H4 GUCY1A2 GUCY1B1 GXYLT2 H1-0 HAPLN1 HAPLN3 HAS1 HAS2 HAS3 HAVCR2 HCRTR1 HDAC10 HEATR5A HEG1 HEPACAM HERC5 HERC6 HES1 HES5 HEY2 HFE HGF HHLA1 HIC1 HKDC1 HLA-A HLA-B HLA-DPB1 HLA-DRA HLA-E HMCN2 HMGA1 HMOX1 HMX2 HMX3 HNMT HOATZ HOGA1 HOMER3 HOPX HOXA1 HOXA10 HOXA11 HOXA7 HOXB1 HOXB2 HOXB3 HOXB4 HOXB5 HOXB6 HOXC10 HOXC9 HOXD1 HOXD10 HOXD11 HOXD3 HOXD4 HOXD9 HP HPCAL4 HPDL HPR HR HRC HRH1 HS3ST3B1 HS6ST3 HSD11B2 HSD17B2 HSD17B3 HSDL2 HSPA1A HSPA1L HSPA2 HSPB1 HTR1E HTR2A HTR3A HTR7 HTRA1 HVCN1 HYDIN HYLS1 ICAM4 ICOSLG ID1 ID3 ID4 IDO1 IFI16 IFI35 IFI44 IFI44L IFI6 IFIH1 IFIT1 IFIT2 IFIT3 IFITM1 IGDCC3 IGF1 IGF2BP1 IGFBP5 IGFBP7 IGFBPL1 IGFL2 IGFL3 IGFL4 IGFN1 IGSF10 IGSF11 IGSF21 IGSF5 IL10RA IL13RA1 IL16 IL17RC IL1A IL1R1 IL1RAP IL1RAPL1 IL1RAPL2 IL20RA IL32 IL33 IL7 ILDR2 IMPA2 IMPG1 INHA INHBA INHBB INPP4B INPP5D INSC INSL3 INSRR INSYN2A INSYN2B IP6K3 IQGAP2 IQSEC2 IQUB IRAK3 IRF5 IRF6 IRS2 IRX3 ISL1 ISLR ISM2 ITGA11 ITGA9 ITGB4 ITGB5 ITGB6 ITGB8 ITGBL1 ITIH5 ITK ITM2A ITM2C ITPKB ITPR2 ITPRID1 ITPRIP ITPRIPL2 JADE2 JAKMIP3 JCAD JHY KANK2 KANK4 KASH5 KBTBD12 KCNAB1 KCNB2 KCNC2 KCND1 KCNE1 KCNE4 KCNE5 KCNF1 KCNG4 KCNH2 KCNH6 KCNH7 KCNJ10 KCNJ12 KCNJ13 KCNJ16 KCNJ2 KCNJ5 KCNJ8 KCNK1 KCNK12 KCNK17 KCNK4 KCNK5 KCNK6 KCNK9 KCNMB2 KCNN3 KCNQ3 KCNQ4 KCNQ5 KCNS1 KCNS2 KCNS3 KCNV1 KCP KCTD12 KCTD16 KCTD4 KDELR3 KIAA0040 KIAA0319 KIAA2012 KIF26A KIRREL3 KL KLB KLF2 KLF4 KLF5 KLF9 KLHL35 KLK6 KLRK1 KMT5C KRT17 KRT8 KRT9 KRTAP5-4 L3HYPDH L3MBTL4 LAIR1 LAMA2 LAMA3 LAMA4 LAMB2 LAMB3 LAMP5 LAPTM5 LCN9 LCNL1 LDB2 LDB3 LEFTY1 LFNG LGALS1 LGALS3 LGI1 LGI3 LGI4 LGR5 LHFPL3 LHFPL6 LHX8 LIF LIFR LILRA5 LIMCH1 LIMK1 LIN28A LIN28B LINGO2 LIPG LIPH LITAF LIX1 LKAAEAR1 LMO1 LMO2 LMX1A LNX1 LOX LPAR1 LPAR3 LPAR4 LPIN3 LPL LRAT LRFN2 LRFN5 LRIG1 LRIG3 LRP4 LRRC17 LRRC2 LRRC32 LRRC52 LRRC53 LRRC55 LRRC75A LRRC8E LRRCC1 LRRK1 LRRK2 LRRN2 LRRTM1 LRRTM2 LRRTM3 LRTM1 LTBP1 LTBP2 LTBP3 LTBP4 LUM LUZP2 LY6H LYLDT1 LYPD1 LYPD6 LYPD6B MAB21L1 MAB21L2 MACC1 MAEL MAFA MAFB MAG MAGEA11 MAGEL2 MAGT1 MAK MAL2 MALL MALT1 MAML2 MAMLD1 MAN1C1 MAOB MAP3K13 MAP3K19 MAP3K21 MAP3K8 MAP6D1 MAP7 MARVELD3 MASP1 MAST4 MBNL3 MBOAT1 MC2R MC4R MCF2 MCOLN2 MCOLN3 MCRIP1 MCTP2 MCUB MDFI MDFIC MDP1 MEFV MEGF10 MEGF11 MEGF6 MELTF MEOX1 MESP1 MEST MFAP2 MFAP4 MFGE8 MFNG MGAM2 MGAT4C MGLL MGP MICAL2 MID1IP1 MID2 MIF MINAR2 MITF MKX MLC1 MLN MLXIPL MME MMP1 MMP14 MMRN2 MNS1 MOGAT3 MORN5 MOV10L1 MOXD1 MPPED2 MPZ MR1 MRGPRX3 MRO MRPL12 MS4A10 MS4A4E MSC MSR1 MSX1 MSX2 MT3 MTMR7 MTNR1B MTTP MTUS1 MTUS2 MUC19 MUC3A MX1 MXRA5 MYBL1 MYBPC2 MYBPH MYBPHL MYCN MYCT1 MYL1 MYL11 MYLK3 MYO15B MYO16 MYO1E MYO3A MYO3B MYO5B MYO5C MYO7B MYOCD MYOZ1 MYOZ3 N4BP2L1 NAALADL1 NACC2 NADK2 NALCN NANOG NANOGP8 NANOS3 NAT16 NAV2 NBL1 NBPF4 NCOA3 NDP NDST3 NDST4 NDUFB8 NECAB1 NEFM NEK6 NEURL1 NEUROD1 NEUROD2 NEUROD4 NEUROD6 NEUROG1 NEUROG2 NFATC1 NFATC4 NFIA NFIB NFIC NFIX NGB NGFR NHLH1 NHLH2 NHLRC1 NHLRC4 NHSL2 NIBAN1 NIPAL2 NKAIN3 NKD2 NKX1-1 NKX1-2 NKX2-2 NKX2-5 NKX3-2 NKX6-3 NLRC5 NMB NMBR NMI NMNAT3 NMS NOS1 NOS1AP NOS3 NOTCH1 NOTCH3 NOTUM NPAP1 NPAS2 NPAS3 NPC1L1 NPFFR1 NPIPA8 NPPA NPPB NPR1 NPR2 NPY NPY1R NPY2R NPY5R NQO1 NR1H4 NR1I3 NR2F1 NR3C2 NR4A1 NR4A3 NR5A2 NR6A1 NRG4 NRIP1 NRIP3 NRK NSG2 NSUN7 NT5C1A NTM NTN1 NTNG1 NTRK1 NTRK2 NTRK3 NTSR1 NUGGC NUPR1 NWD1 NXF3 NXPH1 NXPH2 NXPH4 NYNRIN OBSCN ODAD2 ODAPH OGN OLFM4 OLFML1 OLFML2A OLIG1 OLIG2 OMD OMG OMP ONECUT1 ONECUT2 ONECUT3 OPCML OPN1SW OPN5 OPRK1 OPRM1 OR1F1 OR52N4 OSBPL10 OSMR OSR1 OSR2 OTOGL OTOL1 P2RX3 P2RX7 P2RY1 P2RY14 P4HA1 PABPC4L PACRG PACSIN1 PACSIN3 PADI2 PAH PAK6 PALM2AKAP2 PALM3 PALMD PAM PAMR1 PAPLN PAPSS2 PAQR9 PARD3B PARP12 PARP14 PARP9 PARVA PARVG PATJ PAX8 PBXIP1 PCBP3 PCBP4 PCDH10 PCDH17 PCDH18 PCDH8 PCDH9 PCDHA11 PCDHB1 PCDHB8 PCED1B PCGF5 PCK1 PCK2 PCLAF PCOLCE2 PCP4 PCP4L1 PCSK1 PCSK2 PDE1A PDE3A PDE4A PDE4B PDE4D PDE6A PDE6B PDE7B PDE8B PDGFC PDGFD PDGFRB PDGFRL PDIA2 PDIA5 PDK4 PDLIM3 PDXP PDZRN3 PEA15 PEG3 PENK PET100 PET117 PEX5L PGCKA1 PGM5 PHEX PHF21B PHF24 PHGDH PHOX2A PHOX2B PI15 PID1 PIGR PIP5K1B PIRT PITPNM3 PIWIL1 PKD2L1 PLA2G3 PLA2G4A PLA2G7 PLA2R1 PLAAT4 PLAAT5 PLAC9 PLAT PLB1 PLCE1 PLCXD3 PLD5 PLEK2 PLEKHA2 PLEKHA4 PLEKHA6 PLEKHA7 PLEKHG1 PLEKHG4B PLEKHG5 PLEKHH2 PLOD2 PLP1 PLP2 PLPP3 PLPPR4 PLPPR5 PLSCR3 PLSCR4 PLTP PLXDC1 PLXDC2 PLXNB3 PLXNC1 PMEL PMF1-BGLAP PMFBP1 PMP2 PMP22 PNCK PNMA5 PNOC PNP PODN PODXL POGLUT3 POSTN POU2F3 POU3F3 POU4F1 POU4F2 POU5F1B PPARGC1A PPFIBP2 PPIC PPP1R14A PPP1R1B PPP1R3B PPP1R3C PPP1R42 PRB2 PRCD PRDM8 PRELID2 PRELP PRICKLE2 PRKG1 PRKG2 PRLR PRMT8 PRND PROC PROCA1 PROCR PRODH PROKR1 PROM1 PROX2 PRR16 PRR27 PRR5L PRRG3 PRRG4 PRRX1 PRRX2 PRSS12 PRTFDC1 PRTG PSD4 PSG2 PSMB8 PSMB9 PSORS1C1 PSRC1 PSTPIP1 PTCHD1 PTER PTGDR2 PTGDS PTGER2 PTGER3 PTGER4 PTGFR PTGFRN PTGS1 PTGS2 PTH1R PTH2R PTHLH PTK7 PTN PTPRK PTPRM PTPRR PTX3 PXDC1 PYCARD PYGM QKI QPRT RAB20 RAB27B RAB29 RAB31 RAMP3 RANBP3L RARA RARB RASD1 RASD2 RASGRF2 RASGRP1 RASGRP3 RASL11B RASSF10 RASSF9 RAX RBM24 RBM43 RBM46 RBM47 RBP1 RCAN1 RCOR2 RDH10 RELN REM2 RERG RET REV3L RFPL1 RFTN2 RFX4 RFX8 RGCC RGS13 RGS6 RHCG RHD RHOD RHOH RHOJ RHPN2 RIIAD1 RILPL2 RIOX2 RIPOR2 RIPOR3 RIPPLY3 RIT2 RNASEL RND2 RNF128 RNF133 RNF144B RNF148 RNF182 RNF222 ROR2 RORB ROS1 RP1L1 RPE65 RPH3A RPH3AL RPL17 RPL17-C18orf32 RPL26 RPRML RPS10-NUDT3 RPSA2 RRAGD RREB1 RSPH1 RSPO1 RTN4RL1 RTP5 RUNX1 RUNX2 RUSC1 RXRG RYR2 S100A16 S100B S1PR1 S1PR3 S1PR5 SACK1H SAG SALL4 SAMD13 SAMD4A SAMD5 SAMD9 SAMD9L SAMSN1 SARDH SATL1 SBK2 SBK3 SBSPON SCARA3 SCD5 SCG5 SCGB3A2 SCIMP SCIN SCML4 SCN11A SCN1A SCN2A SCN4A SCN4B SCN9A SCNN1G SCPEP1 SCRT2 SCUBE1 SCUBE2 SEC14L2 SEC14L5 SEC24D SEL1L3 SELENBP1 SELENOP SELL SEMA3A SEMA3D SEMA3G SEMA5A SEMA5B SEMA6D SERF1A SERPINA1 SERPINA5 SERPINA9 SERPINB6 SERPINB9 SERPINF2 SERPING1 SERPINI1 SERPINI2 SERTM1 SFRP4 SFRP5 SFTPD SFXN5 SGCD SGCG SGCZ SGMS2 SH2D2A SH2D3A SH3RF2 SH3TC1 SHCBP1 SHE SHFL SHISA4 SHISAL2A SHOX SIAH3 SIDT1 SIGIRR SIM1 SINHCAF SIPA1L1 SIT1 SKAP1 SKAP2 SLC10A4 SLC11A1 SLC12A1 SLC12A8 SLC13A1 SLC13A5 SLC14A1 SLC15A1 SLC15A2 SLC16A12 SLC16A4 SLC17A8 SLC18A1 SLC18A2 SLC18A3 SLC18B1 SLC1A3 SLC22A23 SLC22A31 SLC22A4 SLC22A5 SLC22A6 SLC22A9 SLC24A2 SLC24A5 SLC25A18 SLC25A43 SLC25A45 SLC25A48 SLC26A7 SLC28A2 SLC2A10 SLC2A12 SLC2A13 SLC2A5 SLC30A10 SLC30A2 SLC30A3 SLC32A1 SLC34A2 SLC35D2 SLC35F4 SLC39A12 SLC44A1 SLC47A1 SLC47A2 SLC4A10 SLC4A11 SLC4A4 SLC51B SLC52A1 SLC52A3 SLC5A2 SLC5A5 SLC5A7 SLC6A1 SLC6A11 SLC6A18 SLC6A2 SLC6A3 SLC7A10 SLC7A7 SLC8A2 SLC9A9 SLC9C2 SLCO1C1 SLCO2A1 SLFN11 SLFN12L SLITRK2 SLITRK3 SLITRK6 SLN SLX1A SMAD6 SMAD9 SMAGP SMCO3 SMIM1 SMIM34 SMN1 SMOC2 SNAI1 SNAI2 SNCG SNTG1 SOCS2 SOCS3 SORCS2 SOSTDC1 SOWAHA SOX10 SOX13 SOX18 SOX2 SOX6 SOX9 SP110 SP9 SPAG1 SPAG6 SPARC SPARCL1 SPATA18 SPATA31E1 SPATA4 SPATA6L SPATS2L SPDYE1 SPDYE3 SPEF1 SPHK1 SPHK2 SPHKAP SPINK5 SPINK9 SPINT1 SPMIP2 SPN SPNS3 SPOCK2 SPRN SPSB4 SPTB SPTBN4 SPTLC3 SRL SRPX2 SRXN1 SSC4D SSPN SSTR1 SSTR5 ST18 ST3GAL1 ST6GAL1 ST6GALNAC5 ST8SIA4 ST8SIA5 ST8SIA6 STAR STARD13 STARD8 STAT1 STAT3 STAT5A STC2 STEAP1 STEAP2 STEAP3 STEAP4 STING1 STMND1 STOM STOML3 STON1 STRIT1 STX3 STXBP6 STYK1 SULF1 SULT1B1 SULT1C2 SULT1C4 SULT1E1 SUSD2 SV2C SYBU SYN2 SYNC SYNE1 SYNE3 SYNE4 SYNM SYNPO SYNPO2 SYNPR SYPL2 SYT12 SYT13 SYTL2 SYTL4 SYTL5 TAC1 TAC3 TACR1 TACR3 TAFA1 TAFA2 TAFA4 TAGLN3 TANC1 TAP1 TAPBP TBX1 TBX2 TBX20 TBX3 TC2N TCEAL6 TCEAL7 TCF15 TCF19 TCF21 TCF7L1 TDRD15 TDRD6 TECRL TEKT5 TENM1 TENM2 TEX11 TF TFAP2A TFAP2C TFAP2E TFEB TG TGFB1 TGFB1I1 TGFB2 TGFBI THBD THBS1 THBS2 THEMIS2 THRB THSD4 TICAM1 TIE1 TIMP4 TJP3 TKTL1 TKTL2 TLCD3B TLE2 TLL2 TLR10 TLR2 TLR3 TLR4 TLX3 TM4SF1 TM4SF4 TM6SF2 TMC1 TMC2 TMC3 TMCO4 TMEFF1 TMEM100 TMEM108 TMEM117 TMEM119 TMEM132B TMEM132C TMEM132E TMEM144 TMEM163 TMEM176A TMEM176B TMEM212 TMEM215 TMEM217 TMEM220 TMEM221 TMEM229B TMEM239 TMEM26 TMEM263 TMEM266 TMEM271 TMEM273 TMEM278 TMEM86A TMEM88 TMIE TMIGD3 TMPRSS13 TMPRSS15 TMPRSS2 TMPRSS5 TMPRSS6 TMPRSS7 TMT1A TNFAIP6 TNFRSF10A TNFRSF11B TNFRSF1A TNFRSF25 TNFRSF9 TNFSF10 TNIP3 TNMD TNNI2 TNNT2 TNS2 TOGARAM2 TOX TP73 TPBG TPD52 TPD52L1 TPO TPPP3 TRADD TRAF3IP2 TRAM2 TRANK1 TRAPPC5 TREM1 TRH TRHR TRIM17 TRIM22 TRIM25 TRIM38 TRIM48 TRIM5 TRIM55 TRIM56 TRIM58 TRIM7 TRIM71 TRIM9 TRIML2 TRMT9B TRPC3 TRPC5OS TRPM2 TRPM3 TRPM5 TRPM6 TSGA13 TSHZ3 TSPO TSPYL5 TTC22 TTC4 TTC6 TTLL6 TTPA TTYH1 TTYH2 TUB TUBB3 TULP2 TUNAR TUSC1 TVP23A TWIST1 TXLNB TYMS TYRP1 UAP1L1 UBA7 UGT8 UNC13B UNC13C UNC5A UNC93B1 USP2 USP6 UST UTS2 UTS2R VASN VAT1L VAV2 VAV3 VAX1 VAX2 VCAM1 VCAN VDR VEGFB VEPH1 VGLL2 VIM VIT VKORC1 VSIG1 VSNL1 VSTM1 VWA1 VWA3A VWA3B VWA5B1 VWC2 WBP2NL WDR38 WDR49 WDR7 WDR93 WFDC1 WFDC2 WFIKKN1 WFIKKN2 WIF1 WLS WNT10B WNT11 WNT2 WNT4 WNT7A WNT7B WNT9B WSCD2 WT1 WWC1 WWTR1 XAF1 XKR7 YBX2 ZAR1 ZBP1 ZBTB38 ZBTB8B ZC2HC1C ZCCHC24 ZDHHC23 ZFHX4 ZFP36L2 ZHX2 ZIC1 ZIC4 ZMYND15 ZNF233 ZNF365 ZNF385B ZNF385C ZNF385D ZNF391 ZNF469 ZNF474 ZNF492 ZNF521 ZNF703 ZNF747 ZNF804B ZNF860 ZPLD1 ZYG11A
